Paper: PMC9164292
Source: Rummagene, which extracts columns of genes from supplementary tables. Genes are given as human symbols even where the study used another organism, and not in the table's order.

Column: med-2022-0493-sm.xlsx-Table_S4-Unnamed_1; med-2022-0493-sm.xlsx-Table_S5-Table_S5_Survival_analysis_of_snRNAs_co-expressed_genes_in_gastric_cancer
Caption: Supplementary Table
Genes (1205): A1BG, A3GALT2, AADACL3, AADACL4, AARSD1, ABCB4, ABCB5, ABCC6, ACCSL, ACOT12, ACOT6, ACSBG2, ACSM2A, ACSM2B, ACSM4, ACSM6, ACSS3, ACTL6B, ACTL7B, ADAD1, ADAM18, ADAM2, ADAM20, ADAM22, ADAM30, ADAM7, ADAMTS20, ADCY10, ADGB, ADGRB3, ADGRV1, AFAP1L2, AFM, AFP, AGBL2, AGT, AGXT, AGXT2, AHSG, AHSP, AIPL1, AKAP9, AKNAD1, AKR1D1, ALB, ALDH8A1, ALLC, AMBP, AMER2, AMIGO2, ANGPTL8, ANHX, ANKLE2, ANKRD13D, ANKRD30BL, ANKRD34C, ANKRD49, ANKRD65, ANKRD7, ANKUB1, ANTXRL, ANXA8, ANXA8L1, APOA1, APOA2, APOA5, APOB, APOBR, APOC1, APOC2, APOC3, APOE, APOF, APOH, APOL5, APOM, AQP12A, AQP12B, ARGFX, ARK2N, ARL13A, ARL14EPL, ARL5C, ARMC12, ARMH2, ARPP21, ART4, ASB18, ASGR1, ASGR2, ASIC4, ASIP, ASPDH, ASPNAT, ASZ1, ATCAY, ATP1A4, AWAT1, AWAT2, B3GALT2, BARHL1, BCAR3, BECN2, BEND2, BEST1, BHMT, BPIFA3, BSPH1, BSX, BTBD16, BTG4, BTNL2, C10orf120, C10orf53, C10orf62, C10orf67, C10orf90, C11orf42, C11orf65, C13orf42, C16orf78, C16orf82, C16orf90, C18orf21, C19orf18, C1orf141, C1orf167, C1orf185, C20orf173, C22orf15, C2orf78, C2orf92, C3orf22, C4orf17, C4orf50, C5orf47, C6orf118, C8B, C8orf34, C8orf44-SGK3, C8orf89, C9, C9orf153, C9orf43, C9orf57, CA5A, CA6, CABP5, CABS1, CACNA1S, CACNB3, CACNG1, CACNG2, CACNG3, CAGE1, CALB2, CALCB, CALHM3, CALR3, CATSPER4, CATSPERD, CATSPERE, CATSPERG, CATSPERZ, CAV3, CBLL2, CCDC175, CCDC27, CCDC30, CCDC38, CCDC42, CCDC62, CCDC63, CCDC83, CCDC9B, CCL16, CCR10, CCT6B, CCT8L2, CD109, CD160, CD24, CD300LD, CDCP2, CDH10, CDH16, CDH20, CDH6, CDHR4, CDK14, CDK15, CDK5R1, CDKL3, CDKL4, CEACAM16, CELA1, CELA2B, CELA3B, CELSR2, CERS1, CES5A, CFAP100, CFAP107, CFAP141, CFAP144, CFAP206, CFAP52, CFAP54, CFAP69, CFAP97D1, CFDP1, CFHR1, CFHR3, CFHR4, CFHR5, CFI, CGB3, CGB7, CGB8, CHCT1, CHGB, CHRNA6, CHRNB3, CHRNG, CHST6, CIB3, CIMIP7, CLCF1, CLDN12, CLEC18A, CLEC18B, CLEC18C, CLEC3A, CLEC4C, CLEC4M, CLGN, CLMB, CLTRN, CLVS1, CNBD1, CNBD2, CNGB1, CNGB3, CNTNAP5, COL11A2, COL17A1, COLEC10, COLEC11, CORT, CPA4, CPB2, CPLX4, CPN2, CPNE9, CRISP1, CRX, CRY2, CRYGA, CSN2, CSN3, CST11, CST6, CST9L, CSTL1, CTAGE1, CTXN2, CTXN3, CUL4B, CXorf58, CYLC2, CYP11B1, CYP11B2, CYP1A2, CYP2A13, CYP2A6, CYP3A43, CYP46A1, CYP7A1, CYP8B1, DAO, DAOA, DCAF8L1, DCD, DCDC2, DCLK1, DCP2, DCST1, DDI1, DEFB108B, DEFB118, DEFB119, DEFB123, DEPDC4, DGAT2L6, DHRS7C, DIO1, DIP2B, DKK1, DLX1, DLX2, DLX5, DMRT1, DMTF1, DNAAF1, DNAH10, DNAH3, DNAI2, DNAI3, DNAJC12, DNAJC5G, DNM3, DNMT3L, DNTT, DPF3, DPPA4, DPRX, DPYSL4, DRC2, DRD3, DRD4, DUSP15, DUSP21, DUXA, DYDC1, DYTN, ECT2L, EDDM3A, EFCAB3, EFCAB5, EFCAB9, EFHB, EIF4E1B, ELAPOR2, ELAVL2, ELAVL3, ELMOD1, ELOA2, ELOVL2, ELP2, ENKD1, ENO4, ENTHD1, EPB42, EPCIP, EPG5, EPX, EQTN, ERICH6, ERICH6B, ERVV-1, ETFB, ETFRF1, ETNK2, ETV3L, EXD1, EXTL1, EYS, F10, F13B, F7, FAM135B, FAM170A, FAM186A, FAM187B, FAM217A, FAM221B, FAM47A, FAM9C, FANCD2OS, FBLL1, FBXO17, FBXO40, FBXO47, FBXW12, FGA, FGB, FGF16, FGF21, FGF6, FGG, FHIP1B, FIGLA, FIMP1, FITM1, FKBP6, FLACC1, FNDC7, FOXD4L5, FOXL1, FOXR1, FREM3, FRMPD4, FSCB, FSD2, FSHR, FTL, FYB2, FZD6, G6PC1, G6PC2, GABPB2, GABRA4, GABRA6, GABRG1, GABRR3, GALNTL5, GALP, GAMT, GARIN1B, GARIN2, GARIN3, GARIN5A, GARIN5B, GARIN6, GCM2, GCNT7, GDAP1L1, GDF3, GDF5, GDNF, GFRAL, GGTLC1, GJA8, GJD2, GJD4, GLRA1, GLT6D1, GLUD1, GLUD2, GMPR, GNAT1, GNG4, GOLGA6A, GOLGA6B, GOLGA6L2, GOLGA6L22, GOLGA6L6, GOLGA8F, GOLGA8G, GOLGA8Q, GOT1L1, GPC3, GPHA2, GPNMB, GPR137C, GPR149, GPR151, GPR152, GPR153, GPR22, GPR32, GPR45, GPR78, GPR83, GPX5, GPX6, GRID1, GRIFIN, GRIK1, GRK2, GRK7, GRM1, GRM3, GRM6, GRXCR2, GSG1L, GSG1L2, GSTT4, GSX2, GTPBP10, GTSF1L, GUCY1A2, GYPB, HAUS1, HBA2, HDHD2, HEATR4, HEATR9, HIGD2B, HIPK4, HJV, HLA-G, HMGCLL1, HMHB1, HMX2, HMX3, HOXB1, HP, HPN, HPR, HPX, HSF5, HSPB9, HTN1, HTN3, HTR3B, HTR3E, HTR5A, HTR6, HUS1B, HYAL4, ID1, IDI2, IDS, IER3IP1, IFIT1B, IFITM10, IFNA1, IFNA21, IFNE, IFNK, IGDCC3, IGSF1, IHO1, IL31, IL40, IL5, INHBC, INHBE, IQCF1, IQCF2, IQCF6, IRGC, IRGM, ITIH1, ITIH2, ITIH4, IZUMO3, KASH5, KATNAL2, KCNA7, KCNF1, KCNG4, KCNK4, KCNN1, KCNN2, KCNV2, KCTD19, KDM2A, KHDC3L, KIAA2012, KIF17, KIF2B, KIF6, KIR3DL3, KLB, KLHL1, KLHL10, KLHL33, KLK2, KLK5, KLRF2, KNCN, KNG1, KRABD1, KRAS, KRT12, KRT33B, KRT74, KRT77, KRTAP10-10, KRTAP10-11, KRTAP10-12, KRTAP10-6, KRTAP11-1, KRTAP13-2, KRTAP16-1, KRTAP2-3, KRTAP24-1, KRTAP26-1, KRTAP5-3, KRTAP5-8, LACTBL1, LAMA3, LAMB3, LAMC2, LARGE2, LAT, LBP, LBX2, LCTL, LECT2, LENEP, LGSN, LHB, LHFPL5, LIM2, LIPC, LMAN1L, LMNTD1, LMO2, LMOD2, LPO, LRCOL1, LRRC10, LRRC36, LRRC3C, LRRC63, LRRC69, LRRC71, LRRC72, LRRC74A, LRRC74B, LRRC9, LRRTM2, LRTM1, LRTM3, LY6G6F, LY96, LYPD4, LYZL1, LYZL2, LYZL6, MAB21L1, MAGEA9, MAGEB3, MANSC4, MAP1LC3C, MAP3K15, MAP3K19, MAP3K9, MAPK8IP1, MAS1, MATN4, MBD3L1, MBL2, MBNL3, MBOAT2, MC5R, MCCD1, MCF2L2, MCHR2, MDGA2, MEAK7, MEIKIN, MGAT4D, MICOS10-NBL1, MINAR2, MIOX, MIP, MMD2, MMP26, MMP27, MOBP, MOCOS, MOG, MOGAT1, MOXD1, MPP4, MPPED1, MRAP, MRE11, MRGPRD, MRGPRX4, MROH7, MROH8, MS4A13, MS4A5, MS4A8, MSS51, MT1B, MT3, MTMR1, MUC7, MYCBPAP, MYH13, MYL10, MYL4, MYL7, MYO15A, MYO1H, MYOG, MYOZ1, NADK2, NALCN, NANOG, NANOGNB, NANOS2, NEBL, NEK5, NIM1K, NKAIN4, NLRP10, NLRP11, NLRP12, NLRP13, NLRP14, NLRP2B, NLRP5, NLRP8, NLRP9, NME8, NME9, NOTO, NOX3, NOXRED1, NPPB, NR1I3, NR2E3, NRN1L, NT5DC4, NT5E, NTF4, NTMT2, NTNG1, NTRK2, NTS, NUDT7, NUP210L, NUTM1, NUTM2F, NYX, OBP2A, OBP2B, OCM, OCM2, ODAPH, ODF1, ODF4, OLAH, OOSP2, OPALIN, OPRM1, OR10A2, OR10AD1, OR10G2, OR10G3, OR10H1, OR10H5, OR10K2, OR10P1, OR10V1, OR10W1, OR11A1, OR11G2, OR11H4, OR12D3, OR13D1, OR13J1, OR1E2, OR1G1, OR1J1, OR1K1, OR1L3, OR1M1, OR1N2, OR2B2, OR2B3, OR2C1, OR2D3, OR2G3, OR2G6, OR2H1, OR2H2, OR2Z1, OR4D1, OR4D10, OR4D11, OR4D5, OR4K2, OR4N2, OR51A7, OR52B2, OR52B6, OR56A5, OR56B4, OR5A1, OR5AP2, OR5C1, OR5M11, OR6C65, OR6C75, OR6S1, OR7A5, OR7C1, OR7C2, OR7D4, OR7E24, OR7G1, OR7G2, OR7G3, OR8D4, OR8S1, OR9A4, OR9Q1, ORM2, OSTN, OTOA, OTOGL, OTOL1, OVCH1, PADI6, PAGE4, PAH, PAK5, PAK6, PANX3, PAPOLB, PAQR5, PATE4, PBOV1, PCBP2, PCDHB1, PCDHB11, PCDHGC5, PCLO, PDE6A, PDE6C, PDE6H, PDGFRA, PDYN, PDZD7, PDZD9, PDZK1, PEG10, PEX16, PGLYRP2, PI4K2A, PIAS2, PITX3, PIWIL3, PJVK, PKD1L1, PKD2L2, PLAG1, PLAU, PLCH2, PLEC, PLEKHG4B, PLEKHM1, PLET1, PLG, PLGLB1, PLSCR5, PLXNA1, PMEL, POLD4, POLR2F, PORCN, POTEC, POTEM, POU3F4, POU5F2, PPEF1, PPEF2, PPIAL4D, PPIAL4G, PPP1R13L, PPP1R14C, PPP1R42, PRAC2, PRAMEF17, PRAMEF18, PRAMEF19, PRAMEF20, PRB3, PRDM14, PRDM7, PRDM9, PRG3, PRKACG, PROM2, PROP1, PROSER2, PROX2, PRPF40B, PRPS1L1, PRR23A, PRR23B, PRR27, PRR30, PRSS37, PRSS48, PRSS54, PRSS55, PRSS58, PSG8, PSKH2, PTPRU, PTX4, PXN, PXT1, RAD9A, RAPSN, RAX2, RBFOX1, RBP4, RBPJL, RD3L, RDH8, REC114, REDIC1, RENBP, RESP18, RFPL3, RFX8, RGN, RGPD3, RGPD4, RGR, RGS17, RGS22, RGSL1, RHBG, RHO, RIT2, RLN1, RLN3, RND2, RNF113B, RNF212B, RPEL1, RPL3L, RPS4Y2, RRH, RSPH10B, RSPH10B2, RSPH6A, RTKN2, RTP1, RTP2, RTP3, RUNDC3B, SACK1A, SAG, SARNP, SATL1, SAXO5, SCN10A, SCN1A, SCRT1, SDC2, SEC14L2, SEC14L3, SEC61A2, SEL1L2, SELENOV, SEMA3A, SEPTIN4, SERPINA1, SERPINA10, SERPINA11, SERPINA5, SERPINC1, SERPIND1, SERPINF2, SERPINI2, SH2D4B, SHBG, SHCBP1L, SHISA2, SHISAL2B, SHOX, SIAH3, SIGLECL1, SIRT4, SKOR2, SLC10A1, SLC12A3, SLC13A5, SLC15A5, SLC17A2, SLC1A6, SLC1A7, SLC20A1, SLC22A10, SLC22A11, SLC22A12, SLC22A13, SLC22A14, SLC22A16, SLC22A24, SLC22A25, SLC22A6, SLC22A7, SLC22A9, SLC24A4, SLC24A5, SLC25A31, SLC25A40, SLC25A52, SLC26A8, SLC2A14, SLC2A2, SLC2A3, SLC2A7, SLC30A10, SLC32A1, SLC34A1, SLC35C1, SLC35F4, SLC35G3, SLC35G4, SLC36A2, SLC36A3, SLC38A3, SLC38A4, SLC38A7, SLC39A12, SLC44A5, SLC47A2, SLC4A1, SLC4A9, SLC5A11, SLC6A12, SLC6A13, SLFN14, SLIT1, SLITRK2, SMCO2, SMIM18, SMIM28, SMIM9, SMLR1, SMYD3, SNTG1, SPAG11A, SPAG11B, SPATA1, SPATA21, SPATA3, SPATA31F3, SPATA31G1, SPATA31H1, SPATA45, SPDYA, SPDYC, SPDYE16, SPEM2, SPHKAP, SPINT4, SPMAP1, SPMAP2, SPMIP2, SPMIP3, SPMIP9, SPTA1, SPTBN5, SRL, SRRM3, SSC4D, SSH3, SSMEM1, SSX7, ST8SIA1, ST8SIA5, STARD6, STPG2, STRC, STX1A, SULT1E1, SULT2A1, SULT6B1, SUN5, SUSD1, SYCP1, SYT12, SYT13, SYT15, TAAR5, TAC4, TAF1L, TARM1, TAS1R1, TAS2R13, TAS2R42, TBC1D21, TBC1D26, TBC1D28, TBPL2, TCF24, TECRL, TEDDM1, TEKTL1, TEN1, TERB1, TERB2, TEX14, TEX26, TEX36, TEX44, TEX46, TEX48, TF, TFAP2D, TGM6, TIAM2, TINAGL1, TLCD3B, TLL2, TLX1, TM4SF19, TMC1, TMCO2, TMEM151B, TMEM185A, TMEM202, TMEM212, TMEM221, TMEM225, TMEM235, TMEM239, TMEM269, TMEM52B, TMEM95, TMIGD1, TMPRSS12, TMPRSS13, TMPRSS6, TMPRSS9, TNP2, TOGARAM2, TOPAZ1, TP53I11, TP53I3, TPD52L3, TPGS2, TPH2, TPRX1, TPTE2, TRAPPC3L, TRHR, TRIM42, TRIM49B, TRIM50, TRIM64B, TRIM67, TRIM75, TRIML1, TRPC5OS, TRPM1, TRPV5, TSGA10, TSGA10IP, TSGA13, TSKS, TSNAXIP1, TSPAN16, TSPYL5, TTC23L, TTLL9, TTR, TULP2, TXNDC2, TXNDC8, UBL4B, UBTD1, UCMA, UGT2B10, UGT2B4, UNC45B, UNC80, UNC93B1, USP26, USP47, USP50, VASH2, VAV2, VHLL, VN1R1, VPREB1, VSX2, VTN, VWA3B, VWC2L, WDR64, WFDC13, WFDC3, WFDC6, WFDC8, WNT8A, XIAP, XKR3, YIPF7, YPEL4, ZACN, ZAN, ZAR1L, ZBED2, ZBED5, ZBTB8B, ZC3H11D, ZC3H8, ZCCHC13, ZDHHC1, ZIM2, ZIM3, ZNF24, ZNF385C, ZNF396, ZNF397, ZNF442, ZNF534, ZNF563, ZNF578, ZNF705A, ZNF728, ZNF735, ZNF92, ZNF99, ZNRF4, ZPBP, ZSCAN30, ZSCAN5C, ZYG11A

Column: med-2022-0493-sm.xlsx-Table_S9-Table_S9_DEGs_between_the_low-_and_high-risk_score_phenotypes_of_gastric_cancer; med-2022-0493-sm.xlsx-Table_S10-Table_S10_Survival_analysis_results_of_DEGs_between_the_low-_and_high-risk_score_phenotypes_of_gastric_cancer
Caption: Supplementary Table
Genes (857): A2ML1, AADACL2, AADACL4, ABTB3, ACER1, ACSM2B, ACTG2, ACTRT2, ADAD2, ADCY8, ADGRA1, ADH7, ADRA1B, AFM, AFP, AGTR2, AHSG, ALB, ALDH3B2, ALOX12B, ALOX15, ALPI, ALX1, AMBP, AMER3, ANKRD1, ANKRD33, ANXA8, ANXA8L1, APCS, APOA1, APOA2, APOA5, APOB, APOC3, APOH, AQP10, AQP3, AQP4, ARHGAP40, ARSF, ASB11, ASCL1, ASCL3, ASGR2, ASPG, ASPNAT, ATP12A, ATP1A2, ATP4A, ATP4B, ATP6V0A4, AZU1, BANF2, BEST3, BEX1, BEX2, BEX5, BHLHA9, BHMT, BNC1, BNIPL, BPI, BPIFA1, BPIFA2, BPIFB2, BRDT, BRINP3, BRS3, BSX, C19orf84, C1QL2, C1orf87, C6orf15, C8A, CA10, CA6, CABP5, CACNA1G, CALB1, CALB2, CALCA, CALHM1, CALML3, CAPN14, CAPNS2, CATSPERD, CBLL2, CCDC154, CCDC166, CCL16, CCL23, CCNE1, CCT8L2, CD22, CD79B, CDH2, CDH9, CDHR1, CDK5R2, CELA2A, CELF3, CER1, CERS3, CETN1, CFAP299, CFAP90, CFC1, CFHR1, CFHR3, CFHR5, CGA, CGB2, CGB5, CGB8, CHGA, CHGB, CHIA, CHST9, CIMAP2, CIMIP1, CLCA2, CLCA4, CLDN10, CLDN17, CLDN8, CLEC17A, CNFN, CNKSR2, CNN1, COL11A2, COL2A1, COLEC11, COX6A2, COX7B2, COX8C, CPA4, CPB2, CPN2, CRABP2, CRCT1, CRH, CRISP2, CRISP3, CRNN, CRP, CRX, CRYBA2, CRYGA, CRYGB, CRYGC, CSH1, CSH2, CSHL1, CSMD1, CSN1S1, CSN2, CST6, CST9, CST9L, CSTA, CT55, CTAG2, CTXN2, CWH43, CYP2F1, CYP4B1, CYP4F22, CYP7A1, CYSRT1, DAZL, DCAF4L2, DCAF8L2, DCD, DDX53, DEFA4, DEFA6, DEFB123, DEFB4A, DEFB4B, DES, DGKK, DIO1, DIO3, DKK1, DLL3, DLX1, DLX2, DLX5, DMRTB1, DMRTC2, DNAH9, DNER, DPEP3, DPPA4, DPPA5, DPRX, DSC1, DSC3, DSG1, DSG3, DSG4, DUOXA1, DUSP21, DUSP9, DYNAP, EEF1A2, EFCAB3, EFCAB9, ELANE, ENDOU, EPGN, EPHA8, EPHX3, ERAS, ERVW-1, ESX1, EZHIP, F13B, F2, FABP12, FAM167A, FAM178B, FAM181A, FAM25A, FAM9C, FAT2, FCRL1, FCRLA, FETUB, FEV, FGA, FGB, FGF6, FGG, FGL1, FKBP10, FLG, FLG2, FLNC, FMR1NB, FOXE1, FOXN1, FOXN4, FRRS1L, FSTL4, FXYD2, GABBR2, GABRA4, GABRG1, GABRQ, GADL1, GAGE12J, GARIN3, GAST, GATA5, GBP6, GBX2, GC, GCG, GCK, GH2, GHRH, GIMD1, GIP, GJB6, GLRA2, GLYATL2, GLYATL3, GNG13, GNG4, GPR119, GPR15LG, GPR32, GPR37, GPR50, GPR78, GPX5, GRB7, GRHL3, GRPR, GSG1, GSG1L2, GSX1, GUCA2B, GYS2, H2BW1, H2BW2, HAO1, HAVCR1, HBD, HBE1, HDGFL1, HEPHL1, HHATL, HLA-G, HMX2, HOATZ, HORMAD1, HP, HPR, HRH3, HS3ST4, HSD3B1, HSPB6, HTN1, HTN3, ID1, IGFBP1, IGFL1, IGLL1, IL10, IL20RB, IL36A, IL36B, IL36G, IL36RN, IL38, INHA, INSL6, INSM1, IQCJ, IRS4, IRX3, IRX4, IRX6, ITIH1, ITIH2, ITLN1, IVL, IZUMO3, KCNA1, KCNC2, KCNH3, KCNH6, KCNJ18, KCNK16, KHDC1L, KIF2B, KLK12, KLK13, KLK4, KLK5, KLRG2, KNG1, KPRP, KRT1, KRT12, KRT13, KRT14, KRT15, KRT16, KRT23, KRT24, KRT28, KRT3, KRT31, KRT32, KRT33A, KRT35, KRT39, KRT4, KRT40, KRT5, KRT6A, KRT6B, KRT6C, KRT75, KRT78, KRT81, KRT83, KRT9, KRTAP1-4, KRTAP1-5, KRTAP10-11, KRTAP13-2, KRTAP2-3, KRTAP24-1, KRTAP26-1, KRTAP29-1, KRTAP3-1, KRTAP3-2, KRTAP3-3, KRTAP4-11, KRTAP4-12, KRTAP4-8, KRTDAP, LAMA1, LBP, LCE1C, LCE1E, LCE3A, LCE3D, LCE3E, LCN1, LDB3, LEUTX, LGALS14, LGALS7, LGALS7B, LGI3, LHX8, LIN28B, LIPK, LIX1, LMO1, LMX1A, LRFN2, LRRC10, LRRC53, LRRTM3, LUZP4, LY6D, LY6G6C, LY6G6D, LY6K, LY6L, LYPD2, LYPD3, LYPD4, MAB21L3, MAGEA10, MAGEA11, MAGEA8, MAGEA9, MAGEB1, MAGEB10, MAGEB6, MAGEC1, MAGEC3, MAL, MAT1A, MBL2, MDGA2, MEF2B, MEIOSIN, MIEN1, MLN, MLNR, MMP20, MMP8, MORC1, MORN5, MPO, MPZ, MRGPRD, MRGPRE, MROH2B, MS4A1, MS4A3, MUC15, MUC21, MUC22, MUC5B, MUC7, MUSK, MYBPH, MYH1, MYH11, MYH8, MYL1, MYL7, MYO3B, NAA11, NANOGNB, NANOS2, NAPSA, NBPF4, NCCRP1, NEB, NEUROD1, NEUROG3, NGB, NIBAN3, NKAIN1, NKX2-1, NKX2-2, NKX2-5, NKX2-8, NLRP2, NLRP7, NLRP8, NMRK2, NMS, NNAT, NOL4, NPAP1, NPAS4, NPBWR1, NPBWR2, NPPB, NPTX2, NTS, OBP2B, OCM2, ODF1, OPRK1, OPRPN, OR10G2, OR10G3, OR10K2, OR10P1, OR10V1, OR11A1, OR1E2, OR1K1, OR1M1, OR1N2, OR2B3, OR2G3, OR2G6, OR2Z1, OR4C6, OR4D10, OR4D11, OR4D5, OR4K2, OR51V1, OR56B1, OR5A1, OR5AP2, OR5AU1, OR5C1, OR6C65, OR6C75, OR6S1, OR6T1, OR7D4, OR7E24, OR7G1, OR7G2, OR8G5, OR8K5, ORM1, ORM2, OTOP1, OTOP2, OTOP3, OTUD6A, P2RY8, PADI1, PADI3, PAGE1, PAGE2, PAGE2B, PAGE4, PAGE5, PAH, PANX2, PAPPA2, PAX4, PAX9, PCDHA11, PCDHA12, PCDHA13, PCLO, PCSK1, PCSK1N, PEG10, PEX5L, PGA4, PGA5, PGLYRP3, PGM5, PIP, PKP1, PMCH, PNLIP, PNMA3, PNMA5, PNMA6E, PNMA8C, PNPLA5, POU3F2, PPBP, PPL, PPP1R14C, PPP1R17, PPP4R3C, PPY, PRAC1, PRAME, PRAMEF17, PRAMEF18, PRAMEF19, PRAMEF20, PRB1, PRB2, PRB4, PRDM13, PRDM14, PRH2, PRL, PRLHR, PROKR1, PROKR2, PRR23B, PRR30, PRRG3, PRSS27, PRSS38, PRSS50, PRSS57, PRTN3, PSG1, PSG3, PSG9, PTPRO, PYY, QRSL1, RAET1E, RAG2, RBFOX3, RBM46, RBP1, RBP4, RDH8, REG3A, RELN, RET, RFPL2, RFPL4B, RFX6, RGS13, RGS21, RHCG, RHOXF2, RHOXF2B, RNASE3, RNASE7, RNF222, RNF225, RPTN, RSPO4, RTL4, S100A2, S100A7, S100A7A, S100A8, S100A9, SACK1A, SACK1C, SBK2, SBSN, SCEL, SCG2, SCG3, SCGB1A1, SCGB3A1, SCGB3A2, SCGN, SCN7A, SCRT1, SCRT2, SCTR, SDR9C7, SERPINA10, SERPINA5, SERPINA6, SERPINA9, SERPINB10, SERPINB11, SERPINB12, SERPINB13, SERPINB2, SERPINB3, SERPINB4, SERPINC1, SERPIND1, SERPINF2, SERTM1, SERTM2, SEZ6, SEZ6L, SFTPB, SFTPD, SGCZ, SHCBP1L, SHH, SHISA8, SHISAL2B, SLC10A2, SLC13A1, SLC13A5, SLC17A8, SLC18A1, SLC18A2, SLC22A31, SLC24A5, SLC25A31, SLC29A4, SLC2A2, SLC2A4, SLC38A3, SLC38A4, SLC39A2, SLC5A7, SLC5A8, SLC6A11, SLC6A15, SLC6A18, SLC6A3, SLC7A13, SLC7A2, SLCO6A1, SLIT1, SLURP1, SMCO1, SMLR1, SMR3A, SMR3B, SMYD1, SOHLH1, SOHLH2, SPACA1, SPAG11A, SPAG11B, SPAG17, SPANXB1, SPANXD, SPATA16, SPATA22, SPATA31D1, SPINK5, SPINK6, SPINK7, SPINK8, SPMAP1, SPMIP10, SPMIP7, SPRR1A, SPRR1B, SPRR2A, SPRR2B, SPRR2D, SPRR2E, SPRR2F, SPRR2G, SPRR3, SPRR4, SRRM4, SRY, SSMEM1, SST, SSX1, SSX2, SSX2B, SSX3, SSX4, SSX4B, STATH, STRA8, SULT2A1, SUN5, SVOP, SYNGR4, SYNM, SYNPO2, SYT4, SYT5, TAAR5, TAF7L, TARM1, TCL1A, TDRD1, TEKT4, TERB1, TEX13B, TEX19, TEX44, TF, TFAP2B, TFDP3, TGIF2LX, TGM1, TGM3, TGM4, TGM5, TGM7, THPO, TKTL2, TMEM196, TMEM207, TMEM213, TMEM225, TMEM40, TMPRSS11A, TMPRSS11B, TMPRSS11D, TMPRSS11E, TMPRSS11F, TNFRSF13C, TP53AIP1, TP63, TPH1, TPRX1, TPSG1, TRIM43, TRIM48, TRIM55, TRIM71, TRIM75, TRIML2, TSGA10IP, TSGA13, TSPAN19, TSPY1, TSPY10, TSPY2, TUBA3C, TUBB2B, UCN3, UGT1A3, UGT1A7, UGT2A1, UGT2B10, UGT2B4, UGT3A2, UMOD, UPK1B, UPK2, USH1G, VAX1, VCX, VCX2, VEGFD, VGF, VGLL2, VHLL, VPREB1, VPREB3, VSIG10L, VSIG8, VSTM2B, VSTM2L, VTN, VWA5B2, VXN, WFDC12, WFDC5, WIF1, WNT11, WNT3A, WNT7B, WNT8A, XAGE1A, XAGE1B, XAGE5, ZCCHC13, ZIC1, ZIC4, ZIM3, ZNF479, ZNF648, ZNF750, ZSCAN5B, ZSWIM2

Column: med-2022-0493-sm.xlsx-Table_S11-Table_S11_WGCNA_results_of_DEGs_between_the_low-_and_high-risk_score_phenotypes_of_gastric_cancer
Caption: Supplementary Table
Genes (488): A2ML1, AADACL2, ACER1, ACSM2B, ACTG2, ACTRT2, ADAD2, ADCY8, ADH7, ADRA1B, AFM, AFP, AHSG, ALB, ALOX12B, ALOX15, AMBP, ANXA8, ANXA8L1, APOA1, APOA2, APOC3, APOH, AQP10, AQP3, ARSF, ASB11, ASCL1, ATP12A, ATP1A2, ATP4A, ATP4B, AZU1, BNC1, BNIPL, BPI, BPIFB2, BRDT, BRS3, CA10, CA6, CABP5, CACNA1G, CALCA, CALHM1, CALML3, CAPN14, CAPNS2, CATSPERD, CBLL2, CCDC154, CCDC166, CCL16, CCT8L2, CD22, CD79B, CDH2, CDK5R2, CELF3, CER1, CERS3, CETN1, CFC1, CFHR1, CFHR3, CFHR5, CHGA, CHGB, CHIA, CIMAP2, CLCA2, CLCA4, CLDN17, CLDN8, CLEC17A, CNFN, CNKSR2, CNN1, CPB2, CPN2, CRCT1, CRH, CRNN, CRP, CRX, CRYBA2, CRYGA, CSH1, CSH2, CSHL1, CSN2, CST9L, CSTA, CTXN2, CYP2F1, CYP4F22, CYSRT1, DCAF4L2, DCD, DEFA4, DEFB123, DEFB4A, DES, DGKK, DLL3, DLX1, DLX2, DLX5, DMRTB1, DNAH9, DPEP3, DPPA4, DPPA5, DPRX, DSC1, DSC3, DSG3, DSG4, DUOXA1, DYNAP, EFCAB3, EFCAB9, ELANE, ENDOU, EPGN, ERVW-1, ESX1, F13B, FAM167A, FAM25A, FAM9C, FAT2, FCRLA, FEV, FGA, FGB, FGG, FGL1, FLG2, FLNC, FMR1NB, FOXN1, FRRS1L, GBP6, GC, GH2, GJB6, GLRA2, GLYATL2, GNG13, GPR119, GPR32, GPR78, GPX5, GRB7, GRHL3, GRPR, GSG1, GSG1L2, GYS2, HDGFL1, HEPHL1, HHATL, HMX2, HOATZ, HPR, HRH3, HSPB6, HTN1, HTN3, ID1, IGFL1, IGLL1, IL10, IL20RB, IL36A, IL36B, IL36RN, INSM1, IQCJ, IRS4, ITIH2, IVL, IZUMO3, KCNH3, KCNH6, KCNJ18, KIF2B, KLK12, KLK13, KLK4, KPRP, KRT1, KRT12, KRT13, KRT14, KRT15, KRT16, KRT23, KRT24, KRT3, KRT31, KRT39, KRT4, KRT5, KRT6A, KRT6B, KRT6C, KRT75, KRT78, KRT81, KRTAP1-4, KRTAP1-5, KRTAP10-11, KRTAP13-2, KRTAP26-1, KRTAP3-1, KRTAP3-2, KRTAP3-3, KRTAP4-11, KRTAP4-12, KRTAP4-8, KRTDAP, LAMA1, LCE1C, LCE1E, LCE3A, LCE3D, LCE3E, LCN1, LDB3, LEUTX, LGALS7, LGI3, LIPK, LMO1, LMX1A, LRRC10, LRRC53, LRRTM3, LUZP4, LY6D, LY6G6D, LY6L, LYPD3, LYPD4, MAB21L3, MAGEA8, MAL, MEF2B, MLNR, MMP8, MORC1, MPO, MPZ, MROH2B, MS4A3, MUC21, MUC22, MUC7, MYBPH, MYH11, MYH8, NANOGNB, NANOS2, NCCRP1, NEUROD1, NEUROG3, NIBAN3, NKAIN1, NKX2-2, NLRP8, NNAT, NOL4, NPAP1, NPAS4, NPBWR1, NPBWR2, NPPB, NTS, OBP2B, OCM2, OR10G3, OR10K2, OR10P1, OR11A1, OR1K1, OR1M1, OR1N2, OR2G3, OR2G6, OR2Z1, OR4D10, OR4D11, OR4D5, OR4K2, OR51V1, OR5A1, OR5AP2, OR5C1, OR6C65, OR6S1, OR7D4, OR7E24, OR7G1, OR7G2, OTOP2, P2RY8, PADI1, PAGE2, PAGE2B, PAH, PAPPA2, PAX9, PCLO, PCSK1, PGA4, PGA5, PGLYRP3, PGM5, PKP1, PNLIP, PNMA3, PNMA6E, POU3F2, PPL, PPP1R17, PPY, PRAMEF17, PRAMEF18, PRAMEF19, PRAMEF20, PRB2, PRB4, PRDM14, PRH2, PRLHR, PROKR1, PROKR2, PRR23B, PRR30, PRSS27, PRSS57, PRTN3, PSG1, PSG3, PSG9, QRSL1, RAET1E, RBP1, RDH8, RELN, RFPL4B, RFX6, RGS13, RGS21, RHCG, RHOXF2, RNASE3, RNASE7, RNF222, RNF225, RPTN, S100A2, S100A7, S100A7A, S100A8, S100A9, SACK1C, SBK2, SBSN, SCEL, SCG3, SCGN, SCRT1, SDR9C7, SERPINA9, SERPINB13, SERPINB3, SERPINC1, SERPIND1, SEZ6, SEZ6L, SFTPB, SHCBP1L, SHH, SHISA8, SHISAL2B, SLC18A1, SLC18A2, SLC29A4, SLC2A2, SLC2A4, SLC38A4, SLC6A18, SLC7A2, SLIT1, SLURP1, SMLR1, SMR3B, SMYD1, SPAG17, SPATA31D1, SPINK5, SPINK6, SPINK7, SPINK8, SPMAP1, SPMIP7, SPRR1A, SPRR1B, SPRR2A, SPRR2B, SPRR2D, SPRR2E, SPRR2F, SPRR2G, SPRR3, SPRR4, SRRM4, SSMEM1, SST, SSX3, SSX4B, STATH, SUN5, SVOP, SYNGR4, SYNM, SYNPO2, SYT4, SYT5, TAAR5, TARM1, TEKT4, TERB1, TEX44, TF, TFAP2B, TFDP3, TGIF2LX, TGM1, TGM3, TGM4, TGM5, TGM7, TKTL2, TMEM196, TMEM40, TMPRSS11A, TMPRSS11B, TMPRSS11D, TMPRSS11E, TMPRSS11F, TNFRSF13C, TP53AIP1, TPH1, TPRX1, TRIM71, TRIM75, TRIML2, TSGA10IP, TSGA13, TSPY1, TSPY10, TSPY2, TUBB2B, UCN3, UGT1A7, UGT3A2, USH1G, VCX, VCX2, VEGFD, VHLL, VPREB3, VSIG10L, VSIG8, VTN, VWA5B2, WFDC5, WIF1, WNT8A, XAGE1B, ZCCHC13, ZIM3, ZNF648, ZNF750

Column: med-2022-0493-sm.xlsx-Table_S11-Unnamed_1
Caption: Supplementary Table
Genes (505): A2ML1, AADACL2, AADACL4, ABTB3, ACER1, ACSM2B, ACTG2, ACTRT2, ADAD2, ADCY8, ADGRA1, ADH7, ADRA1B, AFM, AHSG, ALB, ALDH3B2, ALOX12B, ALOX15, AMBP, AMER3, ANKRD33, ANXA8, APCS, APOA1, APOA2, APOA5, APOB, APOC3, AQP10, AQP3, ARSF, ASB11, ATP12A, ATP1A2, ATP4B, AZU1, BNC1, BNIPL, BPI, BPIFB2, BRDT, BRS3, CA10, CA6, CABP5, CALHM1, CALML3, CAPNS2, CATSPERD, CCDC154, CCDC166, CCL16, CCT8L2, CD22, CD79B, CDH2, CDH9, CELA2A, CELF3, CER1, CERS3, CETN1, CFAP299, CFC1, CFHR1, CFHR3, CFHR5, CGB8, CHGA, CHIA, CIMAP2, CLCA2, CLCA4, CLDN17, CLEC17A, CNKSR2, CNN1, COL11A2, COL2A1, CPB2, CPN2, CRABP2, CRCT1, CRNN, CRX, CRYBA2, CRYGA, CRYGC, CSH1, CSH2, CSHL1, CSN1S1, CST9L, CSTA, CTXN2, CWH43, CYP2F1, CYP4F22, CYSRT1, DCD, DDX53, DEFA4, DEFA6, DEFB4A, DES, DLL3, DLX1, DLX2, DLX5, DMRTC2, DPPA5, DPRX, DSC3, DSG1, DSG3, DUOXA1, DYNAP, EFCAB9, ELANE, ENDOU, EPGN, ESX1, F13B, FABP12, FAM167A, FAM181A, FAM25A, FAM9C, FAT2, FCRL1, FCRLA, FEV, FGA, FGB, FGG, FLG2, FLNC, FOXN1, FRRS1L, GADL1, GATA5, GBP6, GH2, GHRH, GIMD1, GJB6, GLYATL2, GLYATL3, GNG13, GNG4, GPR119, GPR15LG, GPR32, GPR50, GPR78, GPX5, GRHL3, GRPR, GSG1, GSG1L2, GSX1, GYS2, H2BW2, HDGFL1, HEPHL1, HHATL, HMX2, HPR, HRH3, HS3ST4, HSPB6, HTN1, HTN3, ID1, IGFL1, IGLL1, IL10, IL20RB, IL36A, IL36B, IL36RN, IL38, INSM1, IQCJ, IRX4, ITIH2, IVL, IZUMO3, KCNA1, KCNH3, KCNH6, KCNJ18, KCNK16, KHDC1L, KIF2B, KLK12, KLK13, KPRP, KRT1, KRT13, KRT14, KRT15, KRT16, KRT23, KRT24, KRT3, KRT31, KRT32, KRT33A, KRT39, KRT4, KRT40, KRT5, KRT6A, KRT6B, KRT6C, KRT75, KRT78, KRT9, KRTAP1-5, KRTAP10-11, KRTAP24-1, KRTAP26-1, KRTAP29-1, KRTAP3-2, KRTAP3-3, KRTAP4-11, KRTAP4-8, KRTDAP, LAMA1, LCE1C, LCE1E, LCE3A, LCE3D, LCE3E, LCN1, LEUTX, LGALS7, LGI3, LIPK, LMO1, LMX1A, LRRC10, LRRC53, LRRTM3, LY6D, LYPD3, LYPD4, MAB21L3, MAGEB1, MAL, MBL2, MEF2B, MIEN1, MLNR, MMP20, MMP8, MORN5, MPZ, MROH2B, MS4A1, MS4A3, MUC21, MUC22, MUC7, MYH11, MYH8, MYL7, MYO3B, NANOGNB, NANOS2, NAPSA, NCCRP1, NEUROD1, NKX2-2, NLRP8, NMS, NOL4, NPAP1, NPAS4, NPBWR1, NPBWR2, NPPB, NPTX2, NTS, OBP2B, OCM2, ODF1, OPRPN, OR10G3, OR10K2, OR10P1, OR11A1, OR1K1, OR1M1, OR1N2, OR2B3, OR2G3, OR2G6, OR2Z1, OR4D10, OR4D11, OR4D5, OR4K2, OR51V1, OR5A1, OR5C1, OR6C75, OR6S1, OR6T1, OR7D4, OR7E24, OR7G1, OR7G2, OTOP1, OTOP2, OTUD6A, P2RY8, PADI1, PAGE1, PAGE4, PAH, PAPPA2, PAX4, PAX9, PCLO, PCSK1, PGA4, PGA5, PGLYRP3, PGM5, PIP, PKP1, PNMA6E, POU3F2, PPBP, PPL, PPP1R17, PRAMEF17, PRAMEF18, PRAMEF19, PRAMEF20, PRB1, PRB2, PRB4, PRDM14, PRH2, PRL, PRLHR, PROKR2, PRR23B, PRR30, PRSS27, PRSS38, PRSS50, PRSS57, PRTN3, PSG1, PSG3, PSG9, PYY, RAET1E, RBP1, RDH8, RELN, RFPL4B, RFX6, RGS13, RHCG, RHOXF2B, RNASE3, RNF222, RNF225, RPTN, RTL4, S100A2, S100A7, S100A8, S100A9, SACK1A, SACK1C, SBK2, SBSN, SCEL, SCGN, SCN7A, SCRT1, SDR9C7, SERPINA9, SERPINB10, SERPINB13, SERPINB3, SERPINB4, SERPINC1, SERPIND1, SEZ6L, SHCBP1L, SHH, SHISA8, SHISAL2B, SLC18A1, SLC18A2, SLC24A5, SLC29A4, SLC2A2, SLC2A4, SLC38A4, SLC39A2, SLC6A18, SLC6A3, SLC7A13, SLC7A2, SLURP1, SMCO1, SMLR1, SMR3A, SMYD1, SPACA1, SPAG17, SPANXB1, SPATA16, SPATA31D1, SPINK5, SPINK6, SPINK8, SPMAP1, SPMIP7, SPRR1A, SPRR1B, SPRR2A, SPRR2B, SPRR2D, SPRR2E, SPRR2F, SPRR2G, SPRR3, SPRR4, SRRM4, SSMEM1, SST, SSX2B, SSX3, SSX4, SULT2A1, SUN5, SYNM, SYNPO2, SYT4, SYT5, TAAR5, TARM1, TEKT4, TERB1, TEX44, TFAP2B, TGIF2LX, TGM1, TGM3, TGM5, TGM7, TKTL2, TMEM196, TMEM40, TMPRSS11A, TMPRSS11B, TMPRSS11D, TMPRSS11E, TMPRSS11F, TNFRSF13C, TP53AIP1, TPH1, TPRX1, TRIM48, TRIM75, TSGA10IP, TSGA13, TSPY1, TSPY10, TSPY2, UGT1A7, UGT2A1, UGT3A2, UMOD, USH1G, VCX, VCX2, VEGFD, VGF, VHLL, VPREB3, VSIG10L, VSIG8, VTN, VWA5B2, WFDC12, WFDC5, WIF1, WNT8A, XAGE1A, XAGE1B, ZCCHC13, ZIM3, ZNF648, ZNF750

Column: med-2022-0493-sm.xlsx-Table_S12-Table_S12_WGCNA_network_degree_list
Caption: Supplementary Table
Genes (588): A2ML1, AADACL2, AADACL4, ABTB3, ACER1, ACSM2B, ACTG2, ACTRT2, ADAD2, ADCY8, ADGRA1, ADH7, ADRA1B, AFM, AFP, AHSG, ALB, ALDH3B2, ALOX12B, ALOX15, AMBP, AMER3, ANKRD33, ANXA8, ANXA8L1, APCS, APOA1, APOA2, APOA5, APOB, APOC3, APOH, AQP10, AQP3, ARSF, ASB11, ASCL1, ATP12A, ATP1A2, ATP4A, ATP4B, AZU1, BNC1, BNIPL, BPI, BPIFB2, BRDT, BRS3, CA10, CA6, CABP5, CACNA1G, CALCA, CALHM1, CALML3, CAPN14, CAPNS2, CATSPERD, CBLL2, CCDC154, CCDC166, CCL16, CCT8L2, CD22, CD79B, CDH2, CDH9, CDK5R2, CELA2A, CELF3, CER1, CERS3, CETN1, CFAP299, CFC1, CFHR1, CFHR3, CFHR5, CGB8, CHGA, CHGB, CHIA, CIMAP2, CLCA2, CLCA4, CLDN17, CLDN8, CLEC17A, CNFN, CNKSR2, CNN1, COL11A2, COL2A1, CPB2, CPN2, CRABP2, CRCT1, CRH, CRNN, CRP, CRX, CRYBA2, CRYGA, CRYGC, CSH1, CSH2, CSHL1, CSN1S1, CSN2, CST9L, CSTA, CTXN2, CWH43, CYP2F1, CYP4F22, CYSRT1, DCAF4L2, DCD, DDX53, DEFA4, DEFA6, DEFB123, DEFB4A, DES, DGKK, DLL3, DLX1, DLX2, DLX5, DMRTB1, DMRTC2, DNAH9, DPEP3, DPPA4, DPPA5, DPRX, DSC1, DSC3, DSG1, DSG3, DSG4, DUOXA1, DYNAP, EFCAB3, EFCAB9, ELANE, ENDOU, EPGN, ERVW-1, ESX1, F13B, FABP12, FAM167A, FAM181A, FAM25A, FAM9C, FAT2, FCRL1, FCRLA, FEV, FGA, FGB, FGG, FGL1, FLG2, FLNC, FMR1NB, FOXN1, FRRS1L, GADL1, GATA5, GBP6, GC, GH2, GHRH, GIMD1, GJB6, GLRA2, GLYATL2, GLYATL3, GNG13, GNG4, GPR119, GPR15LG, GPR32, GPR50, GPR78, GPX5, GRB7, GRHL3, GRPR, GSG1, GSG1L2, GSX1, GYS2, H2BW2, HDGFL1, HEPHL1, HHATL, HMX2, HOATZ, HPR, HRH3, HS3ST4, HSPB6, HTN1, HTN3, ID1, IGFL1, IGLL1, IL10, IL20RB, IL36A, IL36B, IL36RN, IL38, INSM1, IQCJ, IRS4, IRX4, ITIH2, IVL, IZUMO3, KCNA1, KCNH3, KCNH6, KCNJ18, KCNK16, KHDC1L, KIF2B, KLK12, KLK13, KLK4, KPRP, KRT1, KRT12, KRT13, KRT14, KRT15, KRT16, KRT23, KRT24, KRT3, KRT31, KRT32, KRT33A, KRT39, KRT4, KRT40, KRT5, KRT6A, KRT6B, KRT6C, KRT75, KRT78, KRT81, KRT9, KRTAP1-4, KRTAP1-5, KRTAP10-11, KRTAP13-2, KRTAP24-1, KRTAP26-1, KRTAP29-1, KRTAP3-1, KRTAP3-2, KRTAP3-3, KRTAP4-11, KRTAP4-12, KRTAP4-8, KRTDAP, LAMA1, LCE1C, LCE1E, LCE3A, LCE3D, LCE3E, LCN1, LDB3, LEUTX, LGALS7, LGI3, LIPK, LMO1, LMX1A, LRRC10, LRRC53, LRRTM3, LUZP4, LY6D, LY6G6D, LY6L, LYPD3, LYPD4, MAB21L3, MAGEA8, MAGEB1, MAL, MBL2, MEF2B, MIEN1, MLNR, MMP20, MMP8, MORC1, MORN5, MPO, MPZ, MROH2B, MS4A1, MS4A3, MUC21, MUC22, MUC7, MYBPH, MYH11, MYH8, MYL7, MYO3B, NANOGNB, NANOS2, NAPSA, NCCRP1, NEUROD1, NEUROG3, NIBAN3, NKAIN1, NKX2-2, NLRP8, NMS, NNAT, NOL4, NPAP1, NPAS4, NPBWR1, NPBWR2, NPPB, NPTX2, NTS, OBP2B, OCM2, ODF1, OPRPN, OR10G3, OR10K2, OR10P1, OR11A1, OR1K1, OR1M1, OR1N2, OR2B3, OR2G3, OR2G6, OR2Z1, OR4D10, OR4D11, OR4D5, OR4K2, OR51V1, OR5A1, OR5AP2, OR5C1, OR6C65, OR6C75, OR6S1, OR6T1, OR7D4, OR7E24, OR7G1, OR7G2, OTOP1, OTOP2, OTUD6A, P2RY8, PADI1, PAGE1, PAGE2, PAGE2B, PAGE4, PAH, PAPPA2, PAX4, PAX9, PCLO, PCSK1, PGA4, PGA5, PGLYRP3, PGM5, PIP, PKP1, PNLIP, PNMA3, PNMA6E, POU3F2, PPBP, PPL, PPP1R17, PPY, PRAMEF17, PRAMEF18, PRAMEF19, PRAMEF20, PRB1, PRB2, PRB4, PRDM14, PRH2, PRL, PRLHR, PROKR1, PROKR2, PRR23B, PRR30, PRSS27, PRSS38, PRSS50, PRSS57, PRTN3, PSG1, PSG3, PSG9, PYY, QRSL1, RAET1E, RBP1, RDH8, RELN, RFPL4B, RFX6, RGS13, RGS21, RHCG, RHOXF2, RHOXF2B, RNASE3, RNASE7, RNF222, RNF225, RPTN, RTL4, S100A2, S100A7, S100A7A, S100A8, S100A9, SACK1A, SACK1C, SBK2, SBSN, SCEL, SCG3, SCGN, SCN7A, SCRT1, SDR9C7, SERPINA9, SERPINB10, SERPINB13, SERPINB3, SERPINB4, SERPINC1, SERPIND1, SEZ6, SEZ6L, SFTPB, SHCBP1L, SHH, SHISA8, SHISAL2B, SLC18A1, SLC18A2, SLC24A5, SLC29A4, SLC2A2, SLC2A4, SLC38A4, SLC39A2, SLC6A18, SLC6A3, SLC7A13, SLC7A2, SLIT1, SLURP1, SMCO1, SMLR1, SMR3A, SMR3B, SMYD1, SPACA1, SPAG17, SPANXB1, SPATA16, SPATA31D1, SPINK5, SPINK6, SPINK7, SPINK8, SPMAP1, SPMIP7, SPRR1A, SPRR1B, SPRR2A, SPRR2B, SPRR2D, SPRR2E, SPRR2F, SPRR2G, SPRR3, SPRR4, SRRM4, SSMEM1, SST, SSX2B, SSX3, SSX4, SSX4B, STATH, SULT2A1, SUN5, SVOP, SYNGR4, SYNM, SYNPO2, SYT4, SYT5, TAAR5, TARM1, TEKT4, TERB1, TEX44, TF, TFAP2B, TFDP3, TGIF2LX, TGM1, TGM3, TGM4, TGM5, TGM7, TKTL2, TMEM196, TMEM40, TMPRSS11A, TMPRSS11B, TMPRSS11D, TMPRSS11E, TMPRSS11F, TNFRSF13C, TP53AIP1, TPH1, TPRX1, TRIM48, TRIM71, TRIM75, TRIML2, TSGA10IP, TSGA13, TSPY1, TSPY10, TSPY2, TUBB2B, UCN3, UGT1A7, UGT2A1, UGT3A2, UMOD, USH1G, VCX, VCX2, VEGFD, VGF, VHLL, VPREB3, VSIG10L, VSIG8, VTN, VWA5B2, WFDC12, WFDC5, WIF1, WNT8A, XAGE1A, XAGE1B, ZCCHC13, ZIM3, ZNF648, ZNF750
